Source: Rummagene, which extracts columns of genes from supplementary tables. Genes are given as human symbols even where the study used another organism, and not in the table's order.

Genes (2112): AAAS ABCB1 ABCB4 ABCB9 ABCD2 ABCF1 ABHD14A ABHD14A-ACY1 ABHD14B ABHD2 ABL1 ABT1 ACADS ACE ACKR5 ACO2 ACOT12 ACP2 ACP5 ACR ACTC1 ACTL8 ACTR1A ACTR1B ACTR5 ACVR1B ACY1 ADAM10 ADAM22 ADAMTS7 ADAMTSL3 ADAMTSL4 ADAT2 ADCK2 ADCY2 ADCY5 ADD3 ADGRB3 ADIG ADM5 ADNP ADNP2 ADPRS ADSL AFF3 AFG1L AGBL2 AGO1 AGO3 AGO4 AHDC1 AIG1 AKAP10 AKAP11 AKAP6 AKT3 ALAS1 ALDH3A1 ALDOA ALG12 ALG13 ALKBH6 ALMS1 ALPK3 AMBRA1 AMER1 AMH AMHR2 AMIGO3 AMPD1 AMT ANAPC7 ANGPTL2 ANGPTL8 ANK2 ANK3 ANKHD1 ANKHD1-EIF4EBP3 ANKK1 ANKRD1 ANKRD11 ANKRD12 ANKRD13A ANKRD23 ANKRD36 ANKRD36B ANKRD39 ANKRD44 ANKRD45 ANKRD63 ANKS1B ANKS3 ANP32E ANXA9 AP2S1 AP3B1 AP3B2 AP3D1 AP5B1 APBB3 APEH APH1A AQP10 ARB2A AREL1 ARF1 ARF5 ARFGAP2 ARHGAP1 ARHGAP27 ARHGAP35 ARHGAP40 ARHGAP44 ARHGAP9 ARHGEF25 ARID1A ARID1B ARID2 ARIH2 ARL14EP ARL17A ARL17B ARL3 ARL5B ARL6IP4 ARNT ARPC3 ARSA ARTN AS3MT ASB16 ASCC3 ASCL5 ASH1L ASH2L ASIC1 ASIC2 ASPDH ASPG ASPHD1 ASTN1 ASTN2 ASXL1 ASXL3 ATF1 ATF4 ATF7 ATG13 ATP13A1 ATP1A3 ATP2A2 ATP2B1 ATP5MC2 ATP5ME ATP5MJ ATP5MK ATP6V0A1 ATP6V0B ATP6V1A ATP8B2 ATRIP ATRX ATXN7 ATXN7L3 AUTS2 B3GAT1 B3GLCT B3GNT4 B4GALT2 B9D1 BABAM2 BAD BAG4 BAG5 BANF1 BANK1 BAP1 BAZ2B BBS1 BBX BCAS2 BCHE BCL11A BCL11B BCL2L12 BCL7A BCL9 BCOR BDH2 BDNF BEND4 BEST1 BHLHE22 BLM BMERB1 BNIP3L BNIPL BOLA2B BOLL BORCS7 BORCS8 BORCS8-MEF2B BRAF BRD8 BRINP2 BRMS1 BRPF1 BSN BTBD1 BTBD18 BTN1A1 BTN2A1 BTN2A2 BTN3A1 BTN3A2 BTN3A3 BUB1B C10orf95 C11orf68 C11orf86 C12orf42 C12orf43 C12orf76 C15orf40 C16orf96 C1QTNF4 C1QTNF7 C1orf210 C1orf216 C1orf54 C1orf56 C2orf69 C2orf92 C3orf18 C3orf49 C3orf62 CA14 CA6 CA7 CA8 CABP1 CACNA1A CACNA1C CACNA1D CACNA1E CACNA1G CACNA1I CACNA1S CACNA2D1 CACNA2D2 CACNA2D3 CACNB2 CACYBP CAD CALCOCO1 CALHM1 CALHM2 CALHM3 CALN1 CAMK2B CAMK2G CAMKK2 CAMKV CAMP CAMSAP2 CAMTA1 CAPN3 CAPNS1 CARMIL1 CASK CATSPER1 CATSPER2 CBL CCDC121 CCDC122 CCDC134 CCDC159 CCDC166 CCDC175 CCDC182 CCDC24 CCDC25 CCDC39 CCDC51 CCDC62 CCDC63 CCDC68 CCDC71 CCDC85B CCDC87 CCDC92 CCDC9B CCNB2 CCNH CCS CD14 CD248 CD2BP2 CD47 CDAN1 CDC20 CDC23 CDC25A CDC25C CDC42SE1 CDH12 CDH13 CDH16 CDH22 CDH9 CDHR4 CDIP1 CDIPT CDK10 CDK13 CDK14 CDK2AP1 CDK8 CDKL5 CEBPZ CEBPZOS CELF1 CELF2 CELF4 CELSR3 CENPE CENPL CENPM CERS2 CERS5 CERT1 CES2 CES3 CES4A CFAP141 CFAP251 CFL1 CHADL CHAMP1 CHCHD3 CHD1L CHD2 CHD3 CHD4 CHD6 CHD7 CHD8 CHKB CHMP1A CHMP3 CHRM4 CHRNA2 CHRNA3 CHRNA5 CHRNB4 CIAO2B CIART CILP2 CIMIP7 CIRSR CISD2 CISH CKAP5 CKB CKMT1A CKMT1B CLCN3 CLCN4 CLIP1 CLIP3 CLP1 CLSPN CLTA CLTC CLU CMKLR1 CMTM4 CNIH2 CNKSR2 CNN1 CNNM2 CNNM3 CNNM4 CNOT1 CNOT3 CNOT7 CNTN4 CNTN5 CNTNAP5 COA8 COG4 COL2A1 COL4A1 COL6A1 COL7A1 COL8A2 COP1 COQ10B COQ8A CORO1A CORO2A CORO7 CORO7-PAM16 COX14 COX5B COX7A1 COXFA4L2 CPE CPEB1 CPLX1 CPNE7 CPNE8 CPT1C CRAT CRB1 CREB3L1 CREB3L4 CREBBP CRHR1 CRIP3 CRK CRTC2 CSAD CSDC2 CSDE1 CSMD1 CSNK2A1 CSNK2B CSRNP3 CST6 CSTPP1 CTBP1 CTCF CTDP1 CTDSPL CTNNA1 CTNNA3 CTNNB1 CTNND1 CTSF CTSK CTSS CTSW CTTNBP2 CUEDC2 CUL1 CUL3 CUL9 CUX2 CXXC4 CXXC5 CYB561 CYB561D2 CYP17A1 CYP2D6 CYP2D7 CYP7B1 DAAM1 DAG1 DAGLA DALRD3 DARS2 DAZL DBF4 DBNDD1 DCAF1 DCAF7 DCC DCDC1 DCLK3 DCP1A DDB2 DDHD2 DDX23 DDX3X DEAF1 DEF8 DENND1A DENND1B DENND2A DENND2C DENND4B DENR DEPDC1B DESI1 DGKI DGKZ DHDDS DIABLO DIP2A DIP2B DISP2 DLG4 DLST DLX1 DLX2 DNAAF8 DNAH1 DNAH10 DNAH11 DNAJA3 DNAJB7 DNAJC11 DNAJC19 DNAJC5G DND1 DNM1 DNM1L DNM3 DNMT3A DNPH1 DOC2A DOCK3 DOCK6 DOLK DOLPP1 DOT1L DPEP1 DPF2 DPH1 DPH2 DPP3 DPYD DPYSL2 DRAP1 DRC4 DRD2 DSCAM DSP DUSP26 DUSP7 DYNAP DYNC1H1 DYNC1LI2 DYNLT5 DYRK1A EBF3 ECM1 ECSIT EEF1A2 EFCAB6 EFEMP2 EFHD1 EFNA5 EFTUD2 EGR1 EGR4 EHBP1L1 EHMT1 EID3 EIF1AD EIF2AK2 EIF2B4 EIF2S3 EIF3B EIF3G EIF4B EIF4E3 EIF4EBP3 EIF5 ELAC2 ELAPOR2 ELAVL2 ELAVL3 ELFN1 ELL3 ELOF1 ELOVL1 ELOVL7 EMB EMC10 EMILIN3 EMX1 ENDOG ENO1 ENOX1 ENSA ENTHD1 EP300 EPB41 EPB42 EPHB2 EPHX2 EPM2AIP1 EPN2 EPPK1 ERBB4 ERCC8 ERF ESAM ESPL1 ESR2 ESRRG ETF1 ETFDH EXOC4 EXT1 EYS F2 FADS1 FADS2 FADS3 FAHD2B FAM114A2 FAM120A FAM120AOS FAM124B FAM178B FAM180B FAM186A FAM216A FAM222A FAM53C FAM89B FANCA FANCI FANCL FBN1 FBXL15 FBXO11 FBXO41 FBXW12 FBXW7 FCF1 FCGRT FEN1 FES FGF12 FGFR1 FGFR2 FGFR3 FH FHIT FIBP FIMP1 FKBP1C FLT3LG FMO5 FNBP4 FNDC4 FNIP2 FOSL1 FOXG1 FOXN2 FOXO3 FOXP1 FOXP2 FRMD5 FSCN3 FSD2 FSHB FSTL5 FTCDNL1 FTH1 FURIN FUT9 FXR1 FYN G6PC3 GABBR1 GABBR2 GABPB2 GABRA1 GABRB2 GABRB3 GAK GAL3ST3 GALNT10 GALNT17 GALNT4 GANC GAPT GARIN5A GARNL3 GATA3 GATAD2A GATAD2B GBF1 GCC1 GCKR GDPD3 GFAP GFRA3 GIGYF1 GIGYF2 GINM1 GIT2 GJD2 GK3 GLB1L2 GLI1 GLT8D1 GLT8D2 GLTP GLYCTK GMEB1 GMIP GMPPB GNAI1 GNAI2 GNAO1 GNAS GNAT1 GNB1 GNB2 GNE GNL1 GNL3 GOLGA4 GOLGA6L10 GOLGA6L19 GOLGA6L4 GOLGA6L9 GOLPH3L GOT2 GPATCH11 GPC5 GPC6 GPD1 GPM6A GPN1 GPN3 GPR135 GPR25 GPR52 GPR62 GPX1 GPX5 GPX6 GRAMD1B GRAP GRAPL GRIA2 GRIA3 GRIK5 GRIN1 GRIN2A GRIN2B GRM1 GRM2 GRM3 GRM5 GRM8 GSDME GTF2IRD1 GTF3C2 H1-1 H1-2 H1-3 H1-4 H1-5 H1-6 H2AC1 H2AC11 H2AC12 H2AC13 H2AC14 H2AC15 H2AC16 H2AC17 H2AC4 H2AC6 H2AC7 H2AC8 H2BC1 H2BC11 H2BC12 H2BC13 H2BC14 H2BC15 H2BC17 H2BC3 H2BC5 H2BC9 H3-3A H3C1 H3C10 H3C11 H3C12 H3C2 H3C3 H3C4 H3C6 H3C7 H3C8 H4C1 H4C11 H4C12 H4C13 H4C2 H4C3 H4C4 H4C5 H4C6 H4C7 H4C8 H4C9 HAPLN4 HARBI1 HARS1 HARS2 HAUS2 HAX1 HBEGF HCAR1 HCAR2 HCAR3 HCFC2 HCN1 HCN4 HDAC4 HDAC5 HDAC8 HDDC3 HDGFL3 HDLBP HEATR5B HECTD4 HECW2 HEMK1 HERC1 HFE HHLA2 HIC1 HIP1R HIRIP3 HIVEP2 HK1 HLA-A HLA-B HLA-DQA1 HLA-DQB1 HLA-E HLA-F HLA-G HMGN4 HMOX2 HNF1A HNRNPD HNRNPK HNRNPU HOMER2 HORMAD1 HPF1 HRAS HROB HS6ST3 HSBP1L1 HSP90B1 HSPA1A HSPA9 HSPD1 HSPE1 HSPE1-MOB4 HTR1A HTT HUWE1 HVCN1 HYAL1 HYAL2 HYAL3 HYI HYKK HYPK IER5L IFRD2 IFT172 IFT57 IFT81 IGFBP6 IGSF6 IGSF9B IHO1 IK IL1RAPL1 IL20RB IL31 IMMP2L IMPDH2 INA INAFM2 INAVA INHBC INHBE INKA1 INO80E INPP4B INPP5K INTS3 IP6K1 IP6K2 IPO13 IQANK1 IQCF1 IQCF2 IQCF3 IQCF5 IQCF6 IQCJ-SCHIP1 IQSEC2 IREB2 IRF2BPL IRF3 ITGA9 ITGB6 ITGB7 ITIH1 ITIH3 ITIH4 ITPKB ITPR1 ITPR3 IZUMO4 JAM3 JKAMP JOSD2 JSRP1 JTB KANK2 KANSL1 KANSL3 KAT5 KAT6A KAT6B KBTBD4 KCNA2 KCNB1 KCND3 KCNG2 KCNH1 KCNH6 KCNJ13 KCNJ3 KCNK3 KCNK7 KCNMA1 KCNQ2 KCNQ3 KCNS1 KCNT1 KCTD13 KCTD18 KDM3A KDM3B KDM4A KDM5B KDM5C KDM6A KDM6B KIAA0232 KIAA0319L KIAA1143 KIAA1549 KIDINS220 KIF11 KIF15 KIF18A KIF1A KIF20A KIF21A KIF21B KIF22 KIF5C KLC1 KLC2 KLC4 KLF10 KLF6 KLF7 KLHDC8B KLHL2 KLHL20 KLHL21 KMT2A KMT2B KMT2C KMT2D KMT2E KMT5A KMT5B KRAS KRTCAP3 KYAT1 KYNU L3HYPDH L3MBTL2 LACC1 LAMB2 LARP4 LCMT2 LDB1 LETM2 LGALS9B LGR4 LGSN LHFPL3 LIMA1 LIN28B LIN7C LINGO3 LIPC LMAN2L LPAR2 LPIN3 LRFN3 LRFN4 LRFN5 LRP1 LRP1B LRP4 LRRC37A LRRC37A2 LRRC4 LRRC43 LRRC4B LRRC4C LRRC57 LRRC8A LRRFIP2 LRRN3 LSM1 LSM12 LSMEM2 LST1 LTAP1 LTBP3 LUZP2 LZTR1 MAD1L1 MADD MAGEC1 MAGEL2 MAGI2 MAK16 MAN2A1 MAN2A2 MANBA MANEA MANF MAP1A MAP2K1 MAP3K11 MAP3K12 MAP3K7 MAP7D1 MAP9 MAPDA MAPK15 MAPK3 MAPK7 MAPK8IP2 MAPKAPK3 MAPT MARK3 MARS2 MAS1L MAST1 MAU2 MAZ MBD5 MC1R MCHR1 MCL1 MDK ME1 MECP2 MED12 MED13L MED18 MED19 MED27 MED8 MEF2B MEF2C MEGF11 MEI1 MEIS2 METAP1D METTL15 METTL9 MFAP1 MFAP3 MFAP4 MFN2 MGAT3 MGAT4C MGAT5 MGRN1 MIB1 MICB MICU3 MIEF1 MIER1 MIGA2 MINDY1 MINDY2 MKX MLEC MLH1 MLLT11 MLXIP MMGT1 MMP16 MMRN1 MN1 MNT MOB3A MOB4 MOG MON1A MORC2 MORF4L1 MORN1 MPHOSPH9 MPL MPPED2 MPV17 MR1 MRM2 MRPL11 MRPL2 MRPL33 MRPS14 MRPS21 MRPS30 MRPS33 MRTFA MSANTD2 MSI2 MSL2 MSL3 MSMO1 MST1 MST1R MTCH2 MTMR11 MTMR7 MTOR MTRFR MUS81 MUSTN1 MVP MXI1 MYBPC2 MYBPC3 MYCN MYG1 MYL11 MYL2 MYL5 MYO1A MYO1C MYO1E MYRF MYT1L NAA10 NAA11 NAA15 NAB2 NACC1 NAE1 NAGA NAGS NAT8 NCAN NCDN NCK1 NCKIPSD NCOA1 NDFIP2 NDRG4 NDST3 NDUFA12 NDUFA13 NDUFA2 NDUFA6 NDUFAF2 NDUFAF3 NDUFAF7 NDUFB2 NDUFS3 NEBL NEGR1 NEK1 NEK4 NEMP1 NEURL1 NEXMIF NFIA NFIX NFKB1 NFKB2 NFYB NGEF NICN1 NISCH NKAIN2 NKAPL NLGN4X NMB NME5 NME6 NMRAL1 NMUR2 NOL9 NOSIP NOTCH1 NOX4 NPAS4 NPFF NPRL2 NR1H3 NR2C2AP NR2F1 NR3C2 NR4A2 NRAS NRBP1 NRBP2 NRDC NRG1 NRGN NRIP1 NRXN1 NSD1 NSD2 NSD3 NSF NSUN6 NT5C2 NT5DC2 NTNG2 NUDT1 NUDT16L1 NUP155 NUP160 NUP188 NUP210L NXPH1 NXPH4 OASL OAZ1 ODC1 OGFOD2 OGT OLA1 OLFM4 OPCML OPRD1 OR10C1 OR11A1 OR12D1 OR12D2 OR12D3 OR14J1 OR2B2 OR2B3 OR2B6 OR2B8 OR2H1 OR2H2 OR2I1 OR2J1 OR2J2 OR2J3 OR2W1 OR4B1 OR4C3 OR4C5 OR4P4 OR4S1 OR4X1 OR4X2 OR5V1 OR6Q1 OR9I1 OR9Q1 ORC5 OSBPL3 OTOL1 OTUD7B OTX2 OVCA2 OVOL1 OVOL3 P2RX4 P2RX7 P4HTM PABPC1L PACS1 PACS2 PACSIN3 PAGR1 PAK6 PAM16 PANK4 PARD6G PARP3 PARP8 PAX4 PAX5 PAX6 PBRM1 PBX1 PBX4 PC PCBP2 PCBP4 PCCB PCDH17 PCDH19 PCDH9 PCDHA1 PCDHA10 PCDHA11 PCDHA12 PCDHA13 PCDHA2 PCDHA3 PCDHA4 PCDHA5 PCDHA6 PCDHA7 PCDHA8 PCDHA9 PCDHAC1 PCDHAC2 PCGF3 PCGF6 PCLO PCNP PCNX3 PDCD11 PDE4B PDE6B PDE8A PDHA1 PDIA3 PDP2 PEAK3 PELI3 PEX10 PFDN1 PFDN5 PFKFB4 PGBD1 PHACTR4 PHETA2 PHF12 PHF13 PHF2 PHF21A PHF3 PHF5A PHF6 PHF7 PHGR1 PHIP PHYHD1 PI3 PIK3CA PIK3R1 PIK3R2 PITPNA PITPNM2 PJA1 PKN3 PLA2G4D PLA2G4F PLA2R1 PLCB2 PLCD1 PLCG1 PLCH2 PLCL1 PLCL2 PLEC PLEKHG5 PLEKHJ1 PLEKHM1 PLEKHO1 PLK2 PLPP5 PLXNB1 PMFBP1 PMM1 POC1A POC1B POC1B-GALNT4 POFUT3 POGZ POLD1 POLG POLR1H POLR2I POLR3H POM121L2 POU3F3 PPID PPIP5K1 PPM1D PPM1G PPM1M PPP1CB PPP1CC PPP1R11 PPP1R13B PPP1R16B PPP1R9B PPP2CA PPP2R1A PPP2R2A PPP2R2B PPP2R3A PPP2R5D PPP4C PPP5C PPP6C PPTC7 PRDM7 PRDX6 PREP PRICKLE2 PRKAR1B PRKAR2A PRKCD PRKD1 PRKD3 PRMT1 PROX2 PRPF3 PRPF8 PRR12 PRR13 PRR16 PRR3 PRRG2 PRRT2 PRSS16 PRSS35 PRUNE1 PSD PSD3 PSEN2 PSMA4 PSMB2 PSMC3 PSMC5 PSMD6 PSORS1C1 PSORS1C2 PTBP2 PTCH1 PTEN PTGIS PTK2B PTK7 PTN PTP4A1 PTPA PTPMT1 PTPN11 PTPRD PTPRF PTPRJ PTPRK PTPRS PUF60 PURA PUS7 PYY QPCT QRICH1 QTMAN R3HDM2 RAB13 RAB14 RAB1B RAB21 RAB27B RAB32 RAB3B RAB3C RAB3D RAB3IL1 RAB42 RABEPK RABGAP1L RAC1 RACGAP1 RAD54L2 RAD9B RAI1 RALGPS1 RAMAC RANGAP1 RAPSN RARG RASA1 RASSF1 RB1CC1 RBFA RBFOX1 RBKS RBM14 RBM14-RBM4 RBM15B RBM26 RBM4 RBM4B RBM5 RBM6 RBMS3 RBX1 RC3H1 RCC1 RCE1 RCN3 RD3L RDH16 REDIC1 REEP2 RELA RELN RER1 RERE REV3L RFLNA RFT1 RFTN2 RFX3 RFXANK RGS6 RHOA RHOBTB1 RHOBTB2 RILPL1 RILPL2 RIMS1 RIN1 RIPOR2 RIT1 RLBP1 RNASEH2C RNF111 RNF112 RNF122 RNF123 RNF180 RNF38 RNF39 ROBO1 RORB RPEL1 RPL13 RPL13A RPL29 RPP21 RPP30 RPRD2 RPS11 RPS17 RPS19BP1 RPS27 RPS6KA2 RPS6KA3 RPS6KL1 RRAD RRAS RRP9 RSRC1 RTN1 RUNDC3A RUNDC3B SACK1D SACK1G SACK1H SAMD5 SAMD9 SART1 SATB1 SATB2 SAXO2 SBNO1 SCAF1 SCAI SCAND3 SCARA3 SCGN SCN1A SCN2A SCN3A SCN8A SCRIB SCYL1 SDCCAG8 SDHAF1 SDK1 SDR9C7 SEC11A SELENOH SEMA3B SEMA3F SEMA3G SEMA4C SEMA6D SEMG1 SEMG2 SERF2 SERINC4 SERPINC1 SERPING1 SESN2 SET SETBP1 SETD1A SETD2 SETD5 SETD6 SETDB1 SEZ6L2 SF3A2 SF3B1 SF3B2 SF3B4 SFMBT1 SFPQ SFXN2 SFXN5 SGCD SGCZ SGIP1 SGO2 SGSM2 SGSM3 SH3GLB2 SH3RF1 SHANK2 SHANK3 SHISA5 SHISA8 SHISA9 SHMT2 SHOC2 SIAE SIKE1 SIM1 SIN3A SIPA1 SKI SLC16A10 SLC17A1 SLC17A2 SLC17A3 SLC17A4 SLC22A11 SLC22A7 SLC25A17 SLC25A20 SLC25A39 SLC25A40 SLC26A6 SLC27A3 SLC28A1 SLC29A2 SLC2A1 SLC30A3 SLC30A9 SLC32A1 SLC35A2 SLC35A4 SLC35G2 SLC38A3 SLC38A7 SLC39A1 SLC39A13 SLC39A8 SLC43A1 SLC44A4 SLC45A1 SLC47A1 SLC47A2 SLC49A3 SLC4A1 SLC4A1AP SLC4A9 SLC5A10 SLC60A2 SLC61A1 SLC66A2 SLC68A1 SLC6A1 SLC6A9 SLC9B1 SLC9B2 SLC9C2 SLCO4C1 SLCO6A1 SLF2 SLTM SLX1A SMAD4 SMARCA2 SMARCA4 SMARCB1 SMARCC2 SMARCD1 SMC1A SMDT1 SMG6 SMIM15 SMIM17 SMIM45 SMNDC1 SMTNL1 SNAP23 SNAP25 SNAP91 SNCA SND1 SNORC SNRNP35 SNU13 SNX17 SNX19 SNX32 SNX8 SOAT2 SON SORBS3 SORCS3 SOX10 SOX11 SOX5 SOX6 SP1 SP4 SP7 SP9 SPA17 SPAST SPATA19 SPATA2L SPATA31H1 SPATA33 SPATS2L SPCS1 SPECC1 SPEN SPG7 SPI1 SPIB SPINK8 SPIRE2 SPMIP7 SPOCK3 SPOUT1 SPPL2C SPPL3 SPR SPRY2 SPRYD3 SPTAN1 SPTBN2 SRA1 SRCAP SREBF2 SRF SRPK2 SRPRA SRR SRRM2 SSBP2 ST13 ST3GAL3 STAB1 STAC3 STAG1 STAG2 STAR STARD9 STAT6 STAU1 STH STIMATE STIMATE-MUSTN1 STK4 STRC STRN STUM STXBP1 SUFU SUGP1 SULT1A3 SULT4A1 SULT6B1 SUPT7L SV2A SYCP1 SYNE4 SYNGAP1 SYT1 SZT2 TAB1 TAB2 TAC3 TAF1 TAF12 TAF5 TAL1 TANC2 TAOK1 TAOK2 TAOK3 TARBP2 TARS2 TAS1R1 TBC1D10B TBC1D13 TBC1D15 TBC1D2 TBC1D5 TBCB TBL1XR1 TBR1 TBX6 TCAIM TCF20 TCF25 TCF4 TCF7L2 TCHP TCTA TCTN1 TDG TDRD9 TEF TEK TEKT2 TENM2 TERB1 TEX264 TFAP2E TFE3 TGM5 TGM7 THAP3 THAP8 THOC7 THSD7A TIE1 TIMM10 TKT TLCD3B TLK2 TLR9 TM6SF1 TM6SF2 TM9SF4 TMA7 TMCO6 TMEM101 TMEM106B TMEM115 TMEM131 TMEM151A TMEM161A TMEM161B TMEM178B TMEM192 TMEM205 TMEM213 TMEM219 TMEM258 TMEM42 TMEM67 TMEM87A TMEM89 TMEM9 TMPRSS12 TMTC1 TMUB2 TMX2 TNFRSF13C TNN TNNC1 TNRC6B TNS2 TOB2 TOMM34 TOP1 TOP6BL TOPAZ1 TP53BP1 TPH2 TPM3 TRAF3 TRAF3IP2 TRAF7 TRAIP TRANK1 TRAPPC3 TRARG1 TREX1 TRIM10 TRIM15 TRIM23 TRIM26 TRIM27 TRIM31 TRIM38 TRIM39 TRIM39-RPP21 TRIM40 TRIM54 TRIM8 TRIO TRIP12 TRMT10C TRMT61A TRNAU1AP TRPC4 TRPM3 TRPM6 TRPV4 TRRAP TSHB TSKS TSNARE1 TSPAN16 TSPAN2 TSR1 TSSK6 TTBK1 TTBK2 TTC12 TTI2 TUBB3 TUBGCP4 TUSC2 TWF2 TXNL4A TXNRD1 TYR TYW5 U2AF2 UBA7 UBALD1 UBAP2L UBD UBE2D2 UBE2D3 UBE2L6 UBE2M UBE3A UBR1 UBTF UCN UCN2 ULK2 UNC119B UNC45A UPF1 UQCC5 UQCC6 UQCRC1 USP19 USP3 USP4 USP7 USP9X VAMP2 VASN VEZF1 VILL VIT VPS29 VPS33A VPS37A VPS37B VPS39 VPS41 VPS45 VPS9D1 VRK2 VSIG2 WAC WBP1L WBP2NL WDR17 WDR26 WDR37 WDR45 WDR55 WDR6 WDR62 WDR73 WDR76 WDR82 WFDC12 WFDC5 WHAMM WHR1 WNT3 WNT8A WNT9B WSCD2 XPNPEP1 XPNPEP3 XPO7 XRCC3 XRCC6 YIF1A YJEFN3 YLPM1 YPEL3 YPEL4 YTHDF2 YWHAB YWHAE YY1 ZAP70 ZBTB18 ZBTB20 ZBTB34 ZBTB37 ZBTB39 ZBTB43 ZBTB48 ZC3H7B ZC4H2 ZCCHC2 ZCCHC7 ZDHHC12 ZDHHC2 ZDHHC21 ZDHHC24 ZDHHC5 ZEB2 ZER1 ZFHX4 ZFP57 ZFYVE21 ZG16 ZHX3 ZKSCAN3 ZKSCAN4 ZKSCAN7 ZKSCAN8 ZMAT2 ZMAT4 ZMYM1 ZMYM2 ZMYM4 ZMYND10 ZMYND11 ZMYND8 ZNF101 ZNF106 ZNF136 ZNF14 ZNF146 ZNF148 ZNF165 ZNF184 ZNF197 ZNF276 ZNF281 ZNF292 ZNF311 ZNF318 ZNF322 ZNF35 ZNF365 ZNF391 ZNF408 ZNF439 ZNF440 ZNF441 ZNF445 ZNF470 ZNF48 ZNF491 ZNF501 ZNF506 ZNF512 ZNF513 ZNF536 ZNF565 ZNF589 ZNF592 ZNF627 ZNF638 ZNF660 ZNF664 ZNF707 ZNF71 ZNF740 ZNF771 ZNF804A ZNF823 ZNF835 ZNRD2 ZSCAN12 ZSCAN16 ZSCAN2 ZSCAN23 ZSCAN26 ZSCAN29 ZSCAN31 ZSCAN9 ZSWIM6
Column: 41467_2024_45774_MOESM4_ESM.xlsx-Supplementary_Data_12-Gene

Genes (207): AANAT ABAT ABCB1 ACE ACHE ADA ADM ADRA1A ADRA1B ADRA1D ADRA2A ADRA2B ADRA2C ADRB1 ADRB2 ALDH1A1 ANKK1 ANO1 ANO2 AOC3 AR ARSA ATP10A ATXN2 BAZ2B BDNF BMP5 CACNA1C CASR CBX1 CDK1 CFL1 CHRM1 CHRM2 CHRM3 CHRM4 CHRM5 CHRNA2 CHRNA3 CHRNB4 CKS1B COL26A1 COMT CREB1 CRHR1 CRHR2 CYP1A2 CYP2A6 CYP2B6 CYP2C19 CYP2C8 CYP2C9 CYP2D6 CYP3A4 CYP3A5 DBH DRD1 DRD2 DRD3 DRD4 DRD5 DTNBP1 EEF2 EHMT2 EPB41 ERICH3 FCN2 FGF2 FKBP5 GABRA1 GABRA6 GABRP GABRQ GAD2 GAL GALR1 GDNF GLDC GMNN GNB3 GPR139 GPT GPT2 GRIA1 GRIA3 GRIN1 GRIN2A GRIN2B GRIN2C GRIN2D GRIN3A GRIN3B GRK5 GSK3B GSTP1 HLA-A HRH1 HRH2 HRH4 HSD17B10 HSPA5 HTR1A HTR1B HTR1D HTR1F HTR2A HTR2B HTR2C HTR3A HTR3B HTR4 HTR5A HTR6 HTR7 HTT IDH1 IDO1 IFNG IGF2 IL11 INVS JUN KAT2A KCNA1 KCND2 KCND3 KCNH1 KCNH2 KCNJ10 KCNQ2 KCNQ3 KDM1A KDM4E KMT2E KYAT1 LEP MAOA MAOB MAPT MC1R MC2R MDGA2 METTL21A MIEF2 MPO MTNR1A MTNR1B MTOR NAT1 NCAM1 NEDD4L NFKB1 NOS2 NRXN1 NTRK1 NTRK2 OPRD1 OPRK1 OPRM1 ORM2 P2RX4 P3H3 PAPLN PGRMC1 PLA2G1B PPARD PPP1R1B PRL RAB9A RABEP1 REEP5 RFK RGS4 RORA SACM1L SCN5A SERPINE1 SH2B1 SIGMAR1 SKIC3 SLC18A2 SLC22A2 SLC29A4 SLC2A4 SLC36A1 SLC36A2 SLC39A14 SLC6A2 SLC6A3 SLC6A4 SMPD1 SRP19 TEX10 THPO TP53 TPH1 TPH2 TREML4 TRPM3 TSHR TSPAN5 USP1 UST VDR WARS1 WARS2 ZNF385D
Column: 41467_2024_45774_MOESM4_ESM.xlsx-Supplementary_Data_17b-Antidepressants_interacting_genes; 41467_2024_45774_MOESM4_ESM.xlsx-Supplementary_Data_17c-gene

Paper: PMC10897433
